Paper: PMC6636042
Gene lists read by software from the paper's tables and supplementary files (Rummagene). Names were converted to human gene symbols, whatever the organism studied; row order is not kept.

Column: 12881_2019_Article_858.nxml--Gene_symbol
Caption: which involve bone anomalies in the oral and maxillofacial region, are shown in Table **2**  Differential diagnoses of osteodysplasia syndromes, which involve bone anomalies in the oral and maxillofacial regionNOTCH2MAFBNPHS2, ACTN4MMP2Not identifiedASAH1MMP14
Genes (76): AAK1, ABCB10, ABCB8, ADCY1, AHNAK, ANKDD1B, ANKRD33B, APC, ARHGEF37, ATP2C1, CCDC15, CKAP5, CLGN, COBL, CPEB2, CTCFL, CTDSP2, DACT1, DCAF5, DENND11, DSPP, FBXO47, FGD4, FGF2, FNDC10, FOXP4, GRM1, GTF3C4, HMGN5, HNF4A, LEPR, LIN54, LONRF2, LOX, LRRK1, MCF2L, ME3, MSH3, NEK11, NEK4, NHS, NSRP1, OR2D2, PACRG, PCNT, PEBP1, PGM1, PHLDB2, PSMC6, PTPN1, PUM2, R3HDM4, RFNG, RMDN3, SAE1, SCAF1, SCN5A, SGCE, SIM2, SLC22A23, SPTA1, SRBD1, TBC1D4, TDRD9, TNFRSF10D, TP63, TTC21A, TTN, TTYH2, USP10, USP4, ZBED3, ZC3H15, ZNF462, ZNF510, ZSWIM6

Column: 12881_2019_Article_858.nxml--Disruption_of_genes
Genes (5): ASAH1, MAFB, MMP14, MMP2, NOTCH2
